Paper: PMC6194193
Source: Rummagene, which extracts columns of genes from supplementary tables. Genes are given as human symbols even where the study used another organism, and not in the table's order.

Column: Table_1.XLSX-STable_1-Unnamed_0
Caption: Supplementary Table **S1**  Click here for additional data file
Genes (17): MTHFD1, TK1, MTHFD2L, SHMT2, GART, MTHFD2, TYMS, SHMT1, MTAP, MTRR, GLDC, MTHFS, HPRT1, DHFR, MTR, MTHFR, MTHFD1L
